Source: Rummagene, which extracts columns of genes from supplementary tables. Genes are given as human symbols even where the study used another organism, and not in the table's order.

Genes (710): PKDCC DYRK4 LATS1 STK10 PDPK1 CAMKK2 SMG1 PRP4K LRRK2 AKT2 CDK6 MORN1 PRKAB2 KDR PRKD1 PRKAR1A HIPK4 NPR1 PRKAG3 PRKX MAPK13 PFKFB3 CDK5R1 NUAK1 PANK3 TRPM7 PBK LMTK3 WNK4 GTF2H1 MAP3K11 CDK17 CDK5 RPS6KA3 ERBB3 PASK ATMIN PRKCQ FPGT-TNNI3K ACTR2 GUCY2C GRK3 RYK PFKFB4 CSNK1A1 DYRK1B TESK1 MOK TPD52L3 CSNK2B RPS6KB1 MAP2K6 TTBK2 WNK2 UCK2 PAPSS2 MAP3K7 MAGI3 ALPK1 CHKB PHKA2 CSNK2A2 ADPGK PTK2B DGKE TTN PRKACG LAMTOR3 SGK2 DMPK EXOSC10 TBCK TXK PRKCG PDK1 MAPK11 DGKH ADCK2 PLK3 CDK7 PIK3R3 CDK15 CAMKK1 MAGI1 ACVR2A MAP3K4 TAOK1 MAPKAPK2 DGKZ WEE1 EPHB6 IRAK4 PCK2 SPHK1 FN3KRP MAPK14 MYO3A DGKB AAK1 BUB1B ULK1 GUK1 AK5 JAK2 ULK2 ADK CAMK2A RPS6KA6 UCKL1 SRPK1 CRKL IRAK1 MAPKAPK5 PDK2 ALPK3 STYK1 GRK7 CALM3 ALDH18A1 PFKM FASTKD2 PKD2 HSPB8 ERBB2 AK7 C17orf75 MYLK RPS6KA2 AK9 VRK2 AURKA CAMK1G RIPK4 PRKACA AMHR2 PPIP5K2 IP6K1 COASY SIK1 SGK1 PANK2 ROR2 PIP4K2A MAP3K13 CDK10 PHKG1 PIP5K1B MARK1 AK1 CKS2 FES NEK6 KIT CERT1 HIPK1 TRIB3 CSNK1D GUCY2D MAP3K3 CARD11 TP53RK PAK2 CDK16 CDKL5 PLK4 NME9 FGGY LTK CASK ITPK1 PGK1 PANK4 HK2 FGFR3 CAMKV HIPK2 AKT3 ETNK2 LATS2 CDKL4 CIB4 WHR1 EPHB3 CAMK1D NEK10 CSNK1E NEK8 BRDT NIM1K DGKD PFKP PRKDC EPHA1 MORN2 HIPK3 PRKAR2A HUNK PDGFRB IP6K3 KSR2 CDK20 MAST1 PIM3 GALK1 SGK3 CHEK1 MAP4K2 RPS6KA1 PLXNA3 MET ETNK1 MVK PIP5KL1 BRSK1 CKB PAK1 PXK PDK3 HCK MAST4 RPS6KA4 CERK MAPK3 STK26 GALK2 LMTK2 PHKA1 TGFBR3 CDC42BPG PIK3C2G NTRK2 STK25 PLK1 MYLK3 AURKB DGKA PKN1 NTPCR PIP5K1A NUP62 TEK PAK4 ULK3 CSNK1G1 PRKCI PNKP PHKB MYLK2 DDR1 TWF2 MAPK1 MAP3K6 LRGUK GAK CDK1 IKBKE NTRK1 NOL9 TRPM6 MPP4 GRK6 CAD MAP3K9 DGKK CDK14 PRPS1L1 LRPPRC EPHA2 MAP3K20 HUS1 PRKCB FGFR4 PI4KA EPHA6 TLK2 CDK11A WEE2 MPP1 MATK PTK2 PAPSS1 OXSR1 MAP3K8 VRK1 TRIB2 TEC CLK2 CDKL2 MAP2K5 AGK TNK2 BTK PDIK1L EPHA10 PKLR TRIM28 EPHA4 PIM2 PKN2 TSSK2 STK40 HK3 PIM1 PNCK CDKL1 ABL2 EIF2AK4 MAST2 AURKC NME4 CSNK1G3 PRAG1 KALRN TRIO DYRK1A MAP3K10 PI4K2A ITPKC ERN2 ULK4 NLK MYLK4 ACVRL1 PIK3R5 PRKD3 TAB1 MARK3 CPNE3 CDK9 STK31 PGK2 NEK9 PLK2 PRKRA CLP1 NADK MAP2K4 PRKG2 MAPK12 CERKL XYLB LIMK2 PRKCE AK3 TYRO3 DCLK3 CD2 PRKAR1B MAP2K2 BRD2 FASTKD3 MAP4K1 PKD1 SCYL1 PTK6 PINK1 PRKCH STK32A AK2 SYK PRKACB FLT1 TBK1 RPS6KC1 MAP3K12 RPS6KA5 PDK4 DGKI FASTKD4 MYT1 NEK11 DGKG ILK PRPS2 ATM CAMK2B NME3 ACVR1 NME2 SH3BP5L SIK2 MARK4 PKN3 AK8 PFKFB2 LYN CCL2 BMPR2 SHPK OSR1 STK32C DGUOK MAP4K5 TAOK3 IPMK GLYCTK EPHA7 SCYL3 PIK3CD STK3 C8orf44-SGK3 SNRK IKBKB STK38L PRKAG1 BMX PDGFRL MELK EEF2K TIE1 MLKL CMPK1 PHKG2 CDC42BPA RAF1 BMPR1A IRAK3 TWF1 TNIK NTRK3 PAK6 AK4 NUAK2 DAPK1 PIP5K1C CAMK2D NEK3 MAPK6 MAPK10 TAF1 TJP2 CDK4 FGFRL1 INSR CDC7 ERBB4 TRIM33 PIKFYVE TSSK3 LCK CDKL3 MTOR CIT NMRK2 PRKCA CHKA CROT CMPK2 TTBK1 MAP3K2 SRM KHK AXL DCLK1 MST1R STK17B CSNK1A1L CILK1 STK32B IGF1R PFKFB1 RFK LRRK1 FRK PIK3C3 CDK12 PAK3 BRD4 NRBP1 FGR RIOK2 CDK13 SIK3 EIF2AK1 CKM COQ8B SPHK2 FASTK RIPK1 MAPK4 TTK BUB1 CKS1B DLG1 PLXNA4 PDGFRA MERTK DCLK2 MPP7 UCK1 TAF9 CKMT1B GNE TSSK6 LIMK1 MAP2K7 MAPKAPK3 HK1 CSF1R PIP4K2B SLAMF6 MAPK8 STK16 HASPIN ITPKA STKLD1 PAN3 CAMK1 TK1 GUCY2F FASTKD5 PMVK RSKR MYO3B RIPK2 TRIM24 NME1 NME1-NME2 NME5 JAK1 PRKAA2 PAK5 SRC STK17A CDK2 TRRAP ACVR1C PKMYT1 STK4 TGFBR2 GSAP STK24 MAP2K3 NME8 FXN DAPK3 ITPKB BRSK2 SNX16 TRIM27 RIOK3 FGFR1 NEK1 COQ8A MASTL N4BP2 BAZ1B PI4K2B NMRK1 ANKK1 NEK4 PRKD2 CDK18 SPEG OBSCN MUSK FLT3 RAB11FIP5 NADK2 DOLK PIP4K2C STK33 PSKH1 PALS1 MKNK2 TGFBR1 LMTK1 PRKG1 MINK1 PACSIN1 SLK PIK3R1 PIK3C2A STK35 NEK7 PIK3CB MAPK15 ROR1 SBK3 GK5 CIB1 RNASEL EGFR DTYMK CDK3 PRKCZ MOS DAPK2 PPIP5K1 RET IPPK PIK3CA MAP3K15 CALM1 DCAKD DLG3 GRK5 TLK1 EPHA5 NME7 CSK TYK2 PCK1 TEX14 CLK4 NRBP2 MAP3K1 BLK EPHB2 MAST3 STK11 INSRR FGFR2 SCYL2 GRK2 ATP23 DYRK3 FLT4 FER PFKL MST1 WNK1 PTK7 ACVR2B SH3BP5 BCR SRPK3 CDK11B NEK2 ARSG NRK TNK1 TAOK2 RPS6KL1 ABL1 NME6 ALK MAK DGKQ RPS6KB2 RBKS FYN HKDC1 FN3K STK39 MEX3B PIK3CG TSSK4 TPR AKT1 FCSK UHMK1 MAPK9 POMK MPP2 EPHB1 ROCK1 ROCK2 DCK STK36 CLK1 CKMT1A TRIB1 PDXK RIPK3 PGM2L1 FASTKD1 PLAU PANK1 MAP3K19 CAMK4 MAP3K14 TKFC BMP2K NPR2 EIF2AK2 MARK2 PEAK1 TAF1L IRAK2 VRK3 EPHA3 WNK3 PRPS1 ZAP70 CHEK2 IDNK PIK3R4 EIF2AK3 GRK4 SRMS SRPK2 CAMK2G ALPK2 PIK3C2B PSKH2 BRAF DYRK2 PKM PLK5 MAP3K5 SEPHS2 TESK2 PI4KB GK STRADB PRKAR2B DDR2 GK2 CKMT2
Column: crc-24-0247_supplementary_tables_2_-5_suppst2tost5.xlsx-Table_S2-Unnamed_1

Genes (80): STK11 ACTR2 MASTL EPHB3 MTOR SEPHS2 GTF2H1 DGKZ MAP3K7 ABL2 LRPPRC MST1 BAZ1B PAK2 HIPK1 CSNK1A1 MAP2K7 TNK2 PIK3C3 MVK GAK CMPK1 TP53RK PLK1 EXOSC10 HUS1 SRPK1 ATM MARK2 NADK RFK PKMYT1 COASY PGK2 GK5 CDK1 NME6 PNKP MAP3K6 WEE1 CDK9 NOL9 TEK PI4K2A MAP3K3 CHEK1 PMVK CLP1 AKT2 ERBB3 RIOK2 IPPK STK35 NEK3 TPR RPS6KA4 CRKL SMG1 CDK7 DYRK1A CDC7 EIF2AK4 MAPK10 NME4 NUP62 LAMTOR3 MAPK14 NEK2 CAD IRAK1 GUK1 AURKA EPHA10 TRIM28 DTYMK BUB1B EGFR BUB1 PIK3CA HK2
Column: crc-24-0247_supplementary_tables_2_-5_suppst2tost5.xlsx-Table_S4-Supplemenatary_Table_S4_Selected_sensitizing_hits

Paper: PMC11284272
